Paper: PMC10121712 (part 32 of 38)
Source: Rummagene, which extracts columns of genes from supplementary tables. Genes are given as human symbols even where the study used another organism, and not in the table's order.

Column: 41467_2023_37437_MOESM16_ESM.xlsx-b_ADADvssAD_geneOverlaps-OPC
Caption: patterns of shared dysregulated genes across cell types (Supplementary Fig. 5 and Supplementary Datasets **13**)  Supplementary Dataset 13
Genes (920): A2ML1 ABAT ABCA2 ABCC1 ABCC8 ABHD17C ACAP2 ACBD3 ACOT11 ACP7 ACSL1 ACSM5 ACVR1B ACVR1C ADA ADAM28 ADAM33 ADAMTS17 ADAMTS4 ADAMTSL3 ADARB1 ADCY6 ADCY9 ADGRB1 ADGRV1 AGAP6 AGFG2 AGTRAP AK4 AK5 AKAP12 AKAP13 ALCAM ALDH18A1 ALDH1A3 ALDH8A1 ALK AMDHD1 AMPD3 ANGPT1 ANGPTL1 ANKIB1 ANKLE1 ANO5 AP1G2 AP2A1 AP2B1 AP5S1 APBB1IP APCDD1 APLP1 APOD APOLD1 ARC ARHGAP10 ARHGAP20 ARHGAP24 ARHGAP31 ARHGAP32 ARHGAP6 ARHGEF37 ARHGEF4 ARHGEF6 ARHGEF7 ARL4D ARMCX1 ARMCX6 ASB8 ASCC2 ASIP ASPA ASPSCR1 ATCAY ATF7IP ATG2B ATG4C ATOSA ATP13A4 ATP1A2 ATP1B2 ATP2B3 ATP5PB ATP6V0A2 ATP7B ATP8A2 B2M B3GALT5 B3GALT6 B3GNT7 B4GAT1 BAAT BANK1 BCAS4 BCL11B BCL2 BIRC3 BLM BLVRA BMP8A BMPER BRMS1L BTBD17 BTBD3 C12orf75 C17orf58 C1QBP C1orf21 C2 C2CD4C C5AR1 CA14 CABLES1 CACHD1 CACNA1G CACNA2D1 CACNG4 CACNG5 CACNG7 CACNG8 CAMK4 CARD11 CARD19 CARMIL2 CASKIN2 CASP4 CAVIN1 CBLB CCDC146 CCDC184 CCNH CCNI2 CD247 CD320 CD44 CD55 CD59 CD74 CD86 CDC42EP2 CDH18 CDH8 CDIN1 CERS5 CFAP210 CFAP52 CGREF1 CHCHD10 CHCHD3 CHID1 CHST8 CHTF8 CIAO3 CIB2 CIMIP5 CKMT1A CLCA4 CLDN10 CLDN16 CLEC14A CLEC20A CLGN CLMN CLSTN3 CMBL CMKLR1 CMPK2 CMTM3 CNDP1 CNIH1 CNOT12 CNTNAP2 COL14A1 COL25A1 COL4A1 COL4A2 COL4A4 COL4A5 COL5A1 COL7A1 COLGALT2 COPG1 COPS4 CORO2A CORO2B COTL1 COX5A CPAP CPB1 CPEB1 CPM CPO CPSF4 CREB3L1 CREM CRISPLD2 CRTAP CRYBG3 CS CSF1R CSNK2A1 CSNK2A2IP CSPG4 CSPG5 CST3 CTH CTNNA3 CTNND1 CXCR4 CYP2R1 CYP46A1 DAG1 DAGLA DAPK1 DBNDD1 DCDC2 DCHS1 DCLK2 DCT DDR1 DDX31 DEPDC1B DGAT1 DGKG DGKH DGKI DHRS11 DHRS13 DHRS3 DIP2B DIP2C DIPK1B DIXDC1 DKK2 DLGAP4 DLK2 DLL3 DMGDH DNAH11 DNPH1 DOC2A DOC2B DOCK4 DOCK8 DPYD DPYSL3 DSE DTHD1 DTX2 DUSP18 DUSP4 DUSP6 DYNC2I2 DYNLRB2 DZIP1 ECI1 EHD4 EIF3K EIPR1 ELOVL1 ELOVL7 EMD EMP2 EMP3 ENDOG ENO1 ENPP6 EPB41L1 EPHB2 ERBIN ERCC2 ERCC6L2 ERG ERMN ESRRA ETV5 EVI2A EXTL3 EYA4 FAM110B FAM120B FAM124A FAM169A FAM171A1 FAM171A2 FAM241A FAM90A1 FANCB FARP1 FAT1 FAT2 FAT4 FBLIM1 FBXL7 FBXO22 FBXO44 FBXW7 FCGBP FCGRT FER1L5 FHOD3 FICD FKBP7 FMNL1 FMNL2 FNDC10 FNDC4 FNIP2 FOCAD FREM2 FRK FZD9 G6PC3 GABBR1 GADD45A GAL3ST4 GALNT18 GAREM2 GBA1 GEM GFRA1 GFUS GGCT GHR GJA1 GLB1L2 GLDC GLIS1 GLRX3 GLTP GNAI1 GNAL GNG4 GOLGA6L7 GORASP2 GPAT3 GPATCH4 GPC2 GPC6 GPD1L GPD2 GPM6A GPM6B GPR137B GPR161 GPR176 GPR37 GPRC5B GRAMD1B GRIK3 GRK6 GSDME GSG1L GTF2H3 GYG1 GYPC H6PD HAAO HAPLN1 HBS1L HCLS1 HDDC2 HHIP HHIPL1 HINT2 HK2 HLA-B HLA-C HLA-F HNRNPA1L2 HOMER1 HPS3 HS3ST4 HSCB HSPA13 HVCN1 IFI6 IFT46 IFT70A IGFBP2 IGFBP5 IGSF11 IKZF1 IL13RA1 IL17RE INHBB INPP5D INPPL1 IPO13 IQGAP1 IQSEC2 IRAG1 IRAK3 ISCU ISYNA1 ITGA2 ITGA8 ITPR2 IWS1 KANK1 KAT2B KCNA1 KCNAB2 KCNC4 KCNJ16 KCNMA1 KCNMB2 KCTD15 KCTD16 KDM5B KDM6A KEL KGD4 KIAA1549L KIAA1671 KIF14 KIF6 KLHDC8A KLHDC9 KLK6 LAMP2 LETM2 LGALSL LIG3 LIPA LLGL1 LMNB1 LMO1 LMO2 LNP1 LPCAT2 LRFN2 LRIG3 LRRC1 LRRC20 LRRC57 LRRN2 LSAMP LSM5 LSMEM2 LY86 LYSMD2 MAFK MAG MAGED1 MAGI2 MAL MAN2A1 MAN2B2 MANEAL MAP3K1 MAP4K4 MAP7 MAPT MASP1 MAST2 MATN1 MB21D2 MBTPS1 MDK ME3 MED12L MEGF11 MEIS1 MET METTL3 MFHAS1 MFSD12 MGAT2 MGST1 MGST3 MICAL3 MICOS13 MPDU1 MPPED1 MRAP MREG MRM1 MRPL11 MRPL57 MSI1 MSR1 MT1E MT1X MTARC1 MTSS2 MX1 MXRA7 MYO3A MYO5B MYO5C MYO9A MYOF MYOM2 NAALAD2 NALF1 NAT14 NAT9 NAV2 NAXE NBPF15 NCEH1 NCKAP1L NCKAP5 NDE1 NDFIP1 NDRG3 NDRG4 NDUFA8 NDUFB9 NDUFS8 NEU4 NFIX NFKBIZ NIN NKAIN1 NKAIN2 NKX6-2 NLGN4Y NOSTRIN NPAS2 NPL NR3C2 NSF NT5C3B NT5DC1 NTM NTN1 NUAK1 NUP160 NXPE3 OCRL ODC1 OGFOD1 OR7C1 PABPC5 PACS2 PAH PANX1 PAPSS2 PAQR7 PARVA PARVG PCDH10 PCDH12 PCDH9 PCDHB4 PCDHGA1 PCGF2 PCM1 PCOLCE2 PCP4L1 PDE10A PDE1A PELI3 PEMT PEX10 PGCKA1 PGD PIAS4 PICALM PID1 PIEZO1 PIGO PILRA PIP5K1B PKN2 PLAG1 PLCB2 PLCE1 PLCH2 PLCL1 PLD2 PLEKHA2 PLEKHA4 PLEKHF1 PLEKHJ1 PLP1 PLPP5 PLS3 PLXDC2 PLXNA4 PMM1 PNMA3 PNMA8C PNO1 PNP POFUT4 POGLUT3 POLG2 POLK POLL POU2AF1 PPEF1 PPP1R16A PPP2R2A PPP2R5D PPP4R1 PPP4R2 PRDM6 PREB PRELP PRIMA1 PRKAA2 PRKAB2 PRKAG1 PRKG1 PROM1 PRPS2 PRR18 PRR5L PRRC2C PRTG PRUNE2 PSD2 PSD3 PSMD13 PSME3 PTBP3 PTGFRN PTGR1 PTPN13 PTPN6 PTPRC PXDN PYROXD2 QDPR QSOX1 RAB15 RAB20 RAB5IF RAB8B RAB9B RALB RAPGEF1 RASGEF1C RBBP7 RBM44 RBMS1 RBMX REEP2 RELL2 RELN RENBP RGP1 RGS12 RGS3 RGS6 RGS7 RHBDF1 RHBDL3 RHCG RHOBTB1 RHOJ RMND1 RNF130 RNF135 RNF144A RNF157 RNF41 RORA RPAIN RPL22L1 RPN1 RPRML RPS6KA5 RRAGA RRAS2 RREB1 RRM2B RUSF1 RXYLT1 S100A16 S1PR5 SCAMP4 SCAP SCFD1 SCRG1 SDC4 SDCBP2 SEC14L5 SEC24D SEC31A SECISBP2L SELENOM SEMA5B SEMA6C SEPHS2 SEPTIN4 SEPTIN7 SERPING1 SH2B2 SH3BGRL2 SHF SHISA7 SIPA1L3 SKAP2 SKIC8 SKP2 SLC12A2 SLC12A4 SLC16A13 SLC19A2 SLC1A6 SLC22A2 SLC22A24 SLC23A2 SLC24A4 SLC25A25 SLC25A3 SLC25A41 SLC25A43 SLC31A2 SLC35A1 SLC35F1 SLC35F3 SLC36A1 SLC39A11 SLC39A12 SLC39A8 SLC39A9 SLC41A2 SLC41A3 SLC44A1 SLC44A3 SLC45A3 SLC46A1 SLC4A2 SLC67A1 SLC67A2 SLC6A15 SLC8A1 SLC8A3 SLCO1A2 SLCO5A1 SLITRK3 SMAD9 SMIM3 SMIM5 SNX32 SORCS2 SOX11 SPAG17 SPATA2L SPATS2 SPIN2B SPINK5 SPIRE1 SPIRE2 SPMIP4 SPOCK2 SPRED2 SPRY4 SPSB4 SRPK3 SSTR1 ST6GALNAC4 ST8SIA4 STAT1 STK33 STRBP STX5 STXBP1 STXBP5L SUMO2 SUOX SUSD1 SYCP2 SYK SYN2 SYNDIG1 SYNGR2 SYNJ2 TAB2 TACC2 TAFA4 TAP1 TBCK TCF12 TCF4 TCN2 TDRKH TECTA TEX15 TEX2 TEX26 TEX29 TF THEMIS TIGD4 TIGD5 TIMM22 TIMM50 TIMM8A TIMP1 TIMP3 TIMP4 TJAP1 TMED3 TMED9 TMEM11 TMEM126A TMEM132C TMEM144 TMEM145 TMEM154 TMEM169 TMEM17 TMEM201 TMEM203 TMEM234 TMEM25 TMEM259 TMEM39A TMEM50A TMEM63C TMEM8B TMEM9 TMIGD3 TMOD1 TNFAIP8 TNFRSF10B TNKS TNR TOR1B TOR2A TOR3A TOX2 TPCN2 TPTE2 TRABD2B TRAPPC14 TRAPPC4 TRDMT1 TRERF1 TRIM14 TRIM2 TRIM62 TRIM7 TRNP1 TRPC3 TRPC5 TRPM6 TRPV3 TRPV5 TSEN2 TSGA10 TSLIG3C TSPAN13 TSPAN4 TTC6 TTLL12 TTLL6 TTLL7 TTPA TTYH1 TTYH2 TUB TUBB2A TUBGCP4 TUFM TUFT1 TXNRD3 TYRO3 UBA2 UCN UNC5B USP24 USP6NL VAT1L VAV2 VIPR2 VSTM5 VSX1 VWC2L VXN WDFY4 WDR76 WDR77 WDR83 WDR91 WEE1 WFDC1 WNT7A WTIP XPO5 YIF1A YPEL2 ZBBX ZBTB20 ZBTB7C ZC3H13 ZCCHC10 ZDHHC22 ZFHX3 ZFHX4 ZFYVE9 ZMYM4 ZMYND8 ZNF132 ZNF256 ZNF280B ZNF280C ZNF41 ZNF423 ZNF433 ZNF441 ZNF462 ZNF559-ZNF177 ZNF578 ZNF587 ZNF598 ZNF644 ZNF674 ZNF676 ZNF69 ZNF786 ZNF99 ZNG1A ZPBP ZSWIM4

Column: 41467_2023_37437_MOESM16_ESM.xlsx-b_ADADvssAD_geneOverlaps-Oligo
Caption: patterns of shared dysregulated genes across cell types (Supplementary Fig. 5 and Supplementary Datasets **13**)  Supplementary Dataset 13
Genes (1097): A2M AARS1 ABCC2 ABHD4 ABI3BP ACD ACHE ACSS2 ACYP2 ADAM19 ADAM32 ADAMTS1 ADAMTS12 ADAMTS18 ADAMTS8 ADAMTSL1 ADAR ADCY10 ADGRB3 ADIPOR1 ADORA1 ADRA1A AFF2 AFF3 AK6 AKAP9 AKNAD1 AKR1B1 AKT3 ALDH2 ALKBH5 AMD1 ANAPC10 ANAPC11 ANAPC2 ANKRD23 ANKRD37 ANKRD40 ANKRD7 ANO3 ANO7 AOX1 AP2M1 AP3B2 AP3S1 APEX2 API5 APLP2 APOO APPBP2 AQP6 ARFIP2 ARHGAP1 ARHGAP44 ARHGDIA ARHGEF2 ARHGEF26 ARL6IP4 ARL6IP6 ARMC3 ARMC5 ARMC7 ARMH4 ARPP21 ARRDC3 ASIC1 ASNSD1 ASPHD1 ASPNAT ATF4 ATF6 ATG101 ATG12 ATN1 ATP13A1 ATP2C2 ATP5F1B ATP5MC2 ATP5ME ATP5MG ATP9A AURKAIP1 AURKC AZI2 AZIN2 B3GALT2 B3GAT3 B3GNT5 BAG6 BAIAP2L2 BANF1 BCAP31 BCAT1 BCL11A BCO2 BCORL1 BDP1 BICD2 BIRC2 BNIP1 BNIPL BPNT2 BRMS1 BRPF3 BSG BTBD16 BUB3 C12orf76 C13orf46 C16orf96 C19orf53 C1QTNF6 C1orf159 C1orf226 C2CD2 C6orf62 C8orf88 C9orf40 C9orf78 CA8 CALCOCO1 CALCOCO2 CAMK1 CAMK2A CANT1 CAPN13 CAPN15 CAPS CAPZB CARHSP1 CARNS1 CASKIN1 CBLN2 CCDC138 CCDC167 CCDC175 CCDC34 CCDC7 CCDC85A CCDC86 CCDC90B CCDC9B CCHCR1 CCNB1 CCNB2 CCND3 CCNI CCSER2 CCT2 CCT7 CD226 CD276 CD2BP2 CDC14B CDCA8 CDH11 CDH12 CDH20 CDH7 CDK14 CDKL3 CELSR2 CEMIP CENPP CENPX CEP152 CEP170B CEP350 CEP72 CERCAM CFAP54 CHCHD4 CHD2 CHD7 CHDH CHGB CHMP1A CHMP2A CHMP2B CHPF CHRNA4 CIBAR1 CLDN12 CLDN14 CLK3 CLNK CLPTM1 CLPTM1L CLTC CLUH CLUL1 CNBP CNN2 CNOT3 CNTLN CNTN4 COA3 COASY COG8 COL12A1 COL5A3 COL9A3 COQ8A COX17 COX6B1 COX6C COX7A2 COX7C CPD CPPED1 CPSF1 CRBN CREBBP CREG2 CROCC CRTAC1 CRYGS CSK CSNK1A1 CSPP1 CSRP2 CSTF3 CTDSP2 CTSK CWC15 CYB5R4 CYFIP2 CYP2U1 CYP4X1 CYRIB CYTH1 DAB2IP DAPK2 DAXX DAZAP2 DCAF17 DCAF4L1 DCN DCTD DDX23 DDX27 DDX4 DDX41 DENND5A DHDH DHX9 DLG2 DMAP1 DMRTA2 DMWD DNA2 DNAAF11 DNAH7 DNAI2 DNAJC22 DOCK2 DOCK7 DOK6 DRICH1 DRP2 DTX3 DUSP12 DUSP16 DVL1 DYNLRB1 E2F4 ECM2 EDEM3 EDRF1 EED EIF1AD EIF2S2 EIF3F EIF3H EIF4A2 EIF4EBP2 ELK3 ELL2 ELMO3 ELOF1 EMC10 EMSY ENOX2 EPC2 EPCAM EPHA3 EPHA6 EPHX1 EPHX4 EPRS1 EPS8 ERBB3 ERP44 ERVK3-1 ESD EVI5L EXOC6B EXOSC4 EXOSC6 FAAP20 FABP3 FAM107A FAM133B FAM13A FAM151B FAM32A FAM50A FAM53A FAM91A1 FANK1 FAR1 FAU FBXL16 FBXL20 FBXL6 FBXO30 FBXO36 FBXO5 FBXW5 FDX1 FEM1A FGF1 FGF12 FGF13 FGF2 FGFR1OP2 FHL2 FIBP FNTB FOXK2 FOXM1 FOXO4 FRAS1 FSTL1 G0S2 GABPA GABRG3 GAD2 GALNT10 GALNT16 GAP43 GAS2L1 GATAD2B GATC GCC1 GDE1 GDI1 GFM2 GGT1 GINS3 GLB1L3 GLCE GLIPR2 GLRA1 GLRA2 GLRB GNB2 GNB3 GNG5 GOLM1 GPATCH11 GPC5 GPD1 GPN3 GPR180 GPR35 GPRASP1 GRAMD2B GRIA4 GRID1 GRIK4 GRIN3A GRK7 GRM7 GRWD1 GTF2F2 GTF3A GTPBP6 GTPBP8 GUCY1A1 GUK1 H2AZ1 H3C6 HAPLN2 HCFC1 HCFC1R1 HCN1 HDX HECTD2 HECTD3 HECW2 HELLS HERC3 HERPUD1 HID1 HIP1 HMGB2 HPS1 HPS5 HRAS HSBP1 HSD17B13 HSD3B7 HSPBP1 HTR3B ICE1 IDH3B IFI27 IFI27L2 IFIH1 IFIT5 IFNA13 IFT172 IGDCC3 IGFL4 IK IKZF5 IL17RB IL1RAPL2 IL20RB IL6ST IMPDH2 INO80E INPP4B INTS1 INTS4 INTS6 IPCEF1 IRAG2 ITGA1 ITGB1BP1 JADE1 JADE2 JMY KAT2A KATNIP KCNC2 KCNH1 KCNIP4 KCNK10 KCNK6 KCTD11 KCTD13 KCTD8 KDR KEAP1 KHNYN KHSRP KIAA0586 KIAA0825 KIAA1958 KIF13A KIF19 KIF1C KLC2 KLHL17 KLHL35 KLHL42 KLRG1 KMT2A KMT2E L1CAM LAMA2 LAMB3 LAMP5 LANCL1 LARP1 LARP1B LARS1 LDB3 LDLR LGALS3BP LHPP LIPC LLGL2 LNPEP LPGAT1 LPIN2 LRCH2 LRP2BP LRPPRC LRRC37B LRRC4 LRRC47 LRRC4C LRRC58 LRRC7 LRRN1 LRRTM3 LSG1 LSM10 LSM7 LSMEM1 LTAP1 LTBP1 LYPD1 MACF1 MACROD2 MAGI3 MAL2 MAML2 MAP1LC3B MAP3K11 MAP4 MAPK10 MAPK11 MAPK6 MARK1 MAT2B MCAM MCM7 MCPH1 MCRIP2 MDFIC2 ME2 MEA1 MEF2A MEF2C MEIOB MEN1 METTL4 MGAT1 MGLL MIA3 MIEN1 MIER3 MLIP MLLT1 MLST8 MN1 MOB2 MOB3B MOG MON1A MORC4 MPP2 MPP3 MPST MPZL1 MRFAP1 MRPL18 MRPL34 MRPL41 MRPL55 MRPS2 MRPS31 MRPS33 MRPS5 MSX1 MT-ND6 MT2A MTBP MTIF2 MTMR7 MXD1 MXD4 MYBBP1A MYCBP2 MYCN MYL6 MYO18A MYO1C MYRFL N4BP1 NAA50 NAA60 NACA NACA2 NACAD NCAN NCAPH2 NDFIP2 NDST1 NDUFB2 NDUFB4 NDUFC1 NEB NECAB1 NEDD4 NELFE NELL1 NEURL1 NEURL1B NEXN NFE2L1 NFIL3 NFKB1 NFYA NIBAN3 NKAIN3 NLE1 NLGN1 NMNAT1 NMNAT3 NNAT NOC3L NOL7 NOL8 NOP10 NOP14 NOP16 NOP53 NOP58 NOTCH1 NOVA1 NPAS3 NPIPB6 NSA2 NSMF NSUN5 NTAN1 NUBP2 NUDT21 NWD1 NXF1 OAZ2 OCA2 OLFML2B OPALIN OPHN1 ORC4 OSBPL5 OTUD1 OTUD7B OVOL3 P2RY11 P4HB PA2G4 PABIR3 PABPC1 PABPC3 PACC1 PADI2 PAK2 PAM16 PAN2 PAXX PCBP2 PCCB PCNX3 PDE12 PDE6D PDE8A PDRG1 PDXK PEX12 PFKFB4 PGBD4 PHACTR3 PHETA1 PHGDH PHLDB1 PHPT1 PIK3C2B PIP PIP4P2 PLD6 PLEC PLEKHA3 PLEKHB2 PLEKHG3 PLEKHH1 PLK3 PLPP4 PLXNB2 PMPCB PMVK PNPLA6 PNRC2 PODXL2 POLD1 POLE3 POLE4 POLN POLR2F POLR3G POR PPDPF PPFIA2 PPFIA3 PPIL4 PPM1E PPM1K PPM1M PPP1CC PPP1R15B PPP1R16B PPP1R21 PPP6R3 PQBP1 PRB2 PRH1 PRKDC PRKX PRMT6 PRPF19 PRPF31 PRPF38A PRR14 PRR16 PRRX1 PRSS3 PSMA4 PSMC3IP PSMG3 PTAFR PTBP1 PTBP2 PTK2 PTK2B PTK6 PTPN14 PTPN20 PTPN21 PTPRD PTPRR PTPRU PUM3 PURA PUS3 PVALEF PYCR1 PYGO1 R3HCC1 RAB14 RAB21 RAB23 RAB27A RAB39B RAB3IL1 RAC1 RACK1 RAD21 RAD51B RAD54L RAI14 RALGAPB RALGDS RAN RANBP3 RB1CC1 RBBP6 RBM11 RBM42 RBM8A RBP1 RCBTB2 REEP1 RELCH REPS2 RERE RFNG RGMA RHOBTB3 RIC8A RIC8B RIMOC1 RIMS1 RIN2 RIT2 RLIM RNF103-CHMP3 RNF208 RNF212 RNF217 RNF44 ROBO4 RPAP3 RPL19 RPL23 RPL24 RPL29 RPL36AL RPL37 RPL4 RPL6 RPL7 RPL9 RPP14 RPP25 RPS15A RPS19 RPS19BP1 RPS21 RPS24 RPS25 RPS28 RPS29 RPS3 RPS6 RPS7 RPSA RRAGD RSAD1 RSBN1L RSF1 RSL1D1 RSL24D1 RSPO2 RSRC2 RTL8C RTRAF RUNDC3B RXRA RXRG SAFB2 SALL1 SALL2 SAXO5 SCAF1 SCAF4 SCCPDH SCN9A SCRIB SDAD1 SDCCAG8 SDHA SDR39U1 SEC61A1 SEMA5A SERAC1 SERBP1 SERPINF1 SERTAD2 SETBP1 SETMAR SF3B1 SF3B4 SGCD SGIP1 SGK1 SGK2 SGMS2 SH2B3 SH3BGRL SH3BP4 SH3D19 SHROOM1 SIDT1 SIGIRR SIK3 SIRT7 SKIC3 SKIL SLC16A4 SLC22A14 SLC22A15 SLC25A22 SLC26A7 SLC2A1 SLC35A4 SLC39A14 SLC39A6 SLC3A2 SLC43A1 SLC4A10 SLC52A2 SLC5A6 SLC61A1 SLC6A1 SLC7A14 SLC8B1 SLCO1B1 SMAD5 SMARCA2 SMC4 SMG1 SMIM22 SMTN SMYD5 SNAPC3 SNED1 SNPH SNRPB SNU13 SNX13 SNX2 SOAT1 SOCS4 SOX4 SPATA17 SPATA45 SPEN SPHK2 SPHKAP SPMIP10 SPMIP6 SPOUT1 SPRED3 SPTBN2 SREK1IP1 SRF SRFBP1 SRP19 SRPRB SRSF10 SRSF3 SSB SSX2IP ST3GAL4 ST8SIA5 STAG2 STARD7 STAT5A STEEP1 STIL STK11 STK32A STK39 STMN1 STMN2 STOX2 STRN STX7 SUGCT SUPT20H SURF2 SVEP1 SYN3 SYNE2 SYNM SYTL4 TACR1 TAF10 TAF7 TAFA2 TANC1 TARDBP TASOR TASOR2 TBC1D12 TBC1D13 TBC1D15 TCEAL1 TCEAL4 TCIM TCOF1 TCP10L TDP1 TDP2 TDRD6 TEK TEKTIP1 TESK1 TGFA TGFB3 TGIF1 THAP1 THOP1 THUMPD2 TIAL1 TIAM1 TIE1 TIMM10 TIMM13 TIMM21 TIMM9 TIPE3 TM6SF1 TM9SF2 TMBIM6 TMCC3 TMED5 TMEM109 TMEM171 TMEM178A TMEM214 TMEM232 TMEM245 TMEM278 TMEM54 TMEM63A TMEM63B TMEM98 TMPRSS9 TMSB4X TMUB1 TMX1 TOPORS TOR1AIP2 TP53TG5 TPRG1 TRA2B TRAK2 TRAM1L1 TRAPPC9 TREH TRIM44 TRIM46 TRIM59 TRIM61 TRIM68 TRIM69 TRIP11 TRIR TRMT1 TRMT11 TRO TRPC4AP TRPM1 TRPM7 TRUB1 TSPYL5 TSSC4 TST TTC7A TUBA1C TULP4 TWNK TXNRD1 UBA1 UBE2I UBE2Q1 UBE2R2 UBE2S UBE4A UBQLN1 UBTD1 UCHL3 UCK1 UCKL1 UHMK1 UNC5C UNC5D UQCRB USP15 USP19 USP38 UST UTP14C UVRAG UXT VAMP3 VCF2 VPS37D VPS8 VSNL1 VSTM2B VTA1 VTI1B VWA3B WASHC5 WDR24 WDR26 WDR49 WFDC2 WFIKKN1 WIZ WWC1 WWP1 XAB2 XPO7 XRN1 YAE1 YBX1 YIPF1 YLPM1 YWHAE YY1 ZBTB21 ZBTB40 ZBTB7A ZC3H15 ZCCHC2 ZDHHC9 ZFC3H1 ZFHX2 ZFTRAF1 ZFYVE19 ZMAT5 ZMIZ1 ZNF117 ZNF154 ZNF160 ZNF182 ZNF202 ZNF316 ZNF32 ZNF337 ZNF408 ZNF415 ZNF473 ZNF549 ZNF593 ZNF614 ZNF761 ZNF768 ZNF771 ZNF782 ZNF804B ZNF808 ZNF879 ZNF92 ZNHIT2 ZPR1 ZRANB1 ZSCAN30

Column: 41467_2023_37437_MOESM16_ESM.xlsx-b_ADADvssAD_geneOverlaps-IN
Caption: patterns of shared dysregulated genes across cell types (Supplementary Fig. 5 and Supplementary Datasets **13**)  Supplementary Dataset 13
Genes (588): AAAS AARS2 ABCB10 ACAD10 ACSM1 ACTRT3 ADAM8 ADAMTS6 ADCY2 ADGRD1 ADO ADRM1 AGBL1 AHR AIF1L AKAP8L AKR1C1 AKR1C3 ALDH1A1 ALKBH1 ALKBH3 AMDHD2 AMH ANK1 ANKFY1 ANKHD1-EIF4EBP3 ANKRD44 ANO10 AP1S1 AP5Z1 APBB1 APOA1 AR ARHGAP45 ARHGEF1 ARIH2 ARL17B ARL5B ARLN ARX ATF2 ATF3 ATF5 ATG7 ATP6V0B ATP9B ATR ATXN7L3B AVL9 BACH2 BBLN BBS10 BCAR3 BCAS3 BICDL1 BLCAP BLTP3A BNIP2 BOD1 BPTF BRINP3 BST2 BTN2A2 BTRC C15orf61 C18orf54 C1QTNF1 C1QTNF4 C4orf46 CACNA1A CACNA1B CALD1 CAMSAP2 CAPRIN1 CATSPER2 CBFB CBX4 CBY1 CC2D1A CCDC142 CCDC18 CCDC200 CCK CCNG1 CCSAP CDAN1 CDC34 CDC7 CDIP1 CDK5 CEP126 CEP131 CEP83 CEP89 CES2 CFAP20 CFAP20DC CFAP58 CHMP5 CHPF2 CHTF18 CITED4 CLCN5 CLSTN1 CLTB CNMD CNNM2 CNOT11 CNRIP1 CNTN1 COL20A1 COL9A1 COXFA4 CPLX2 CTC1 CTNNA1 CUX1 CYC1 CZIB DCBLD2 DCC DCDC2C DCK DCP1A DDX5 DEGS2 DENND6B DEPTOR DERL1 DGKQ DIRAS1 DIRAS2 DLGAP1 DLGAP2 DMKN DMTN DNAJC11 DNAJC16 DNAJC5B DOCK5 DONSON DRAM1 DRC1 DTNA DYNC1I1 DYNLT2 ECHDC1 EDNRA EEF1A2 EFCAB3 EFNB3 EFR3B EHD2 EHD3 EIF1AX EIF1B EIF4E1B ELAPOR1 ELAVL4 ELMOD3 ELP4 ENHO ENKD1 ENSA EPOP ESAM ESR2 ETNK1 F13A1 FADS6 FAF1 FAM199X FAM217B FAM222B FAM43A FAM78B FBN2 FBN3 FBXL4 FBXO17 FBXO45 FBXW8 FGF18 FLT3 FOS FOSL2 FREM1 FRMPD4 FTCD G3BP1 GABPB2 GABRA6 GALNT17 GBE1 GFER GFRAL GIT1 GIT2 GJD2 GLRA3 GMFB GMIP GNG3 GNPDA2 GNS GOLM2 GP6 GPX4 GRIA2 GRIPAP1 GSTM2 GTF2H2C GTF2IRD1 GUCY1A2 GVQW3 H1-10 H1-4 H4C3 HACD4 HARBI1 HARS1 HAT1 HCN4 HDAC3 HDAC8 HDGFL3 HECTD4 HEXD HIPK4 HM13 HMGCL HNRNPA0 HNRNPAB HNRNPF HNRNPH1 HNRNPK HPCA HTR2C HTR5A IER5L IFT52 IGF1 IKZF4 IL5RA INPP5B INSR INTS9 INVS IPO5 IRF2BP1 IRF2BPL ISG20L2 ITFG2 ITGA3 JHY KANK2 KAT6B KCP KIF21A KIF2A KIF3C KLC1 KLF12 KLF16 KLHDC3 KLHL32 KMT2C LAMC3 LCP2 LEMD2 LGSN LHFPL5 LMO4 LONP2 LPP LRATD2 LRRC14 LRRC2 LRRC23 LRRC59 LRRC61 LRRIQ1 LSM4 LTBP2 LURAP1L LY6E MAGEC3 MAGEH1 MAP3K21 MAP3K3 MAPK8IP1 MAPRE3 MARCHF6 MAST4 MAU2 METTL16 METTL27 METTL6 MFGE8 MFSD2A MGAT5B MOAP1 MPV17 MRC2 MROH1 MRPL52 MSANTD4 MSTN MTG2 MTHFR MTLN MTMR8 MTPN MTURN MUC12 MYO19 MYO3B MYRIP N4BP2L1 NAB2 NALCN NANOS1 NAP1L2 NAP1L3 NAPA NAPB NCDN NDUFA1 NDUFS7 NEK10 NELFA NEURL4 NFAM1 NFX1 NHERF1 NHLH1 NMB NOX4 NPHP1 NPIPA1 NPM2 NR1D2 NR2F6 NUDT11 OCIAD2 OPRD1 OSBP2 OTOA OTUD7A PAFAH1B3 PARP16 PATJ PCSK7 PDGFRA PEF1 PELP1 PER1 PGAM1 PGBD1 PHF10 PHF14 PHKB PHYHIP PIM2 PITPNM2 PJA1 PLCD1 PLGRKT PLPP7 PLPPR2 PLXNB1 PMP2 PNMA1 PNMA2 PNMA8A POLE POLR3A POLR3C POLR3K PPIP5K1 PPP1R3C PPP3CA PRELID3B PRMT5 PRPF38B PRPSAP1 PSIP1 PTMA PTP4A2 PTPN18 PTTG1 PWWP3B PYURF RAB11B RAB11FIP3 RAB2A RAD9A RALYL RAP2A RASA2 RBFOX1 RBM6 RCC1L RCC2 RCSD1 RFK RFX3 RMND5A RND1 RNF11 RNF182 RNF207 RNF38 RNFT2 ROBO2 ROCK2 ROR1 RP1 RPLP0 RRH RSPH1 RTKN RTL9 RUNDC3A RUSC1 SAT1 SCARF2 SCN2B SCN3A SCOC SEC22A SERINC5 SERPINE2 SERTAD4 SET SFT2D2 SGMS1 SGTA SHC2 SHC3 SHOC2 SIAH3 SIL1 SIRT4 SKP1 SLC11A2 SLC16A10 SLC25A24 SLC26A4 SLC27A4 SLC30A1 SLC32A1 SLC38A1 SLC38A7 SLC38A9 SLC44A5 SLC7A8 SLITRK5 SMARCAL1 SMIM13 SMOC2 SMS SNAPC2 SNAPIN SNCB SNN SNX12 SNX17 SNX29 SNX6 SOX15 SP140L SPAG16 SPESP1 SPIN1 SPRYD3 SPTBN4 SQOR SRPK2 SRRM3 SRRM4 SS18L1 SSR4 SSTR2 SSTR3 ST6GALNAC5 ST7 ST8SIA3 STAT3 STEAP1B STUB1 STX8 SUGP1 SUN3 SYN1 SYT11 SYT14 SYT4 SZT2 TARS2 TBX6 TCAIM TEDC1 TENM2 TFDP2 TFR2 TGFBR3L THAP8 THEM4 THRA TIMM23B TIPIN TLE2 TLE5 TMEM108 TNRC6B TOMM22 TOP1MT TPI1 TRAPPC12 TRIL TRIM56 TRIP4 TSC22D3 TSPYL1 TSR3 TTC9B TTI1 TTLL1 TUBB U2AF1 UACA UBALD1 UBE2D4 UBE3B UBE4B UBQLN4 UGGT2 ULK4 UNKL UPP1 UQCC1 USF2 USP22 USP40 UTP14A UVSSA VAV1 VGLL3 VIPAS39 VMA21 VPS53 VPS9D1 WBP2 WDR59 WDR81 WIPF2 WLS WNT7B XAF1 XRCC4 YWHAH YWHAZ ZBTB18 ZBTB22 ZBTB37 ZCCHC12 ZCCHC24 ZDHHC21 ZDHHC23 ZFP36L2 ZFP90 ZFR2 ZFYVE28 ZNF134 ZNF148 ZNF251 ZNF319 ZNF398 ZNF488 ZNF532 ZNF534 ZNF573 ZNF574 ZNF71 ZNF780B ZNF785 ZNF805

Column: 41467_2023_37437_MOESM16_ESM.xlsx-b_ADADvssAD_geneOverlaps-EN
Caption: patterns of shared dysregulated genes across cell types (Supplementary Fig. 5 and Supplementary Datasets **13**)  Supplementary Dataset 13
Genes (59): ACRBP ART3 ATP6V1C2 CAT CERKL CHAF1B CRHR2 DGKK DIAPH2 DZIP1L ECHDC2 EDA EDNRB ELAVL2 FAM111A FAT3 FHIP1A FNBP1L FOXO6 GCKR HTR4 IGSF5 IL10RB JAK2 KIAA2012 LOXL1 LRRC43 MATN4 MS4A13 MYORG NCF1 NKD1 NUSAP1 PCLO PGGHG PKIG RAPGEF5 RGL3 RNFT1 RSPO3 RTP5 RYR3 S100Z SAMD13 SAMD5 SEMA3E SERPINB8 SH3RF2 SLC12A8 SLC6A7 SLC71A1 SMCO4 SOX7 TMCO4 TMEM132E TTC38 VCAN ZNF541 ZNF704

Column: 41467_2023_37437_MOESM16_ESM.xlsx-b_ADADvssAD_geneOverlaps-Mic
Caption: patterns of shared dysregulated genes across cell types (Supplementary Fig. 5 and Supplementary Datasets **13**)  Supplementary Dataset 13
Genes (356): AAMP ACER2 ACTR2 ADAMTS19 ADAMTSL4 AEN AFF1 AGRN AIDA ALDH1A2 ALOX5 ANTXR1 AP1B1 APMAP ARAP1 ARAP3 ARHGAP25 ARHGAP27 ARHGAP4 ARHGEF3 ARID1B ARID3B ARL4A ASCC3 ATP11C ATP1B1 ATXN2 B3GLCT BCL2L1 BTBD7 BTF3L4 C1RL C5AR2 C6orf89 CAMKK2 CCDC91 CCDC97 CCNG2 CD14 CD300A CD40 CD6 CD83 CD93 CDC42EP4 CDC42SE2 CEACAM21 CHCT1 CHD3 CHSY1 CHURC1 CISD3 CLEC7A CLIP2 CLTA CNIH2 COBLL1 CP CPAMD8 CSTPP1 CTCF CTSC CUEDC2 CUTA CXXC5 CYP27C1 CYTH4 CYTL1 DCAF1 DCDC1 DDI2 DENND3 DENND4A DGKE DHRS7B DHX30 DNM2 DOK3 DUSP10 DUSP26 EBI3 EDC3 EFTUD2 EIF2B3 ELOVL6 ENOPH1 ENPP4 EPHB3 ERC1 EVA1B EXTL1 FAHD1 FAM177B FAM228B FANCF FBXL14 FBXW11 FCGR1A FCGR3A FEM1C FGD2 FGFR1 FGL2 FKBP14 FLOT1 FPR1 GABRG2 GAR1 GAS6 GATAD2A GCNT2 GIMAP4 GIMAP7 GLS GMFG GOT2 GPN1 GPR132 GPR153 GPR160 GPR85 GRK3 HAMP HAVCR2 HDAC4 HEATR3 HK1 HLA-DQA1 HMOX2 HNMT HPSE HRH2 HSD17B4 IFT57 IGF2BP3 IKBKB IKBKE IKZF2 IKZF3 IL17RA IL27 IL4R IMP4 IPO7 ITGB1 JPH1 JUND KATNAL2 KCNK13 KCNMB1 KCTD5 KDM1B KLF3 KLHL2 KSR1 LANCL2 LARP4B LDAF1 LGALS3 LHX4 LST1 LTC4S LYN LYSMD1 MAFB MAP2K5 MARCHF3 MARCOL MBD2 MBD5 MEI4 MFF MFSD1 MGAT4A MGRN1 MIB2 MICU1 MILR1 MNAT1 MNDA MORC3 MOXD1 MRAS MRPL27 MRPL3 MSI2 MSN MTCL2 MTUS1 MYADM MYH14 MYH9 MYO1F NAA25 NAIP NCBP2AS2 NDUFAF8 NEK6 NLRP3 NPC1 NR2F1 NRP2 NSG2 OMG OPRM1 ORAI2 OSCP1 OSGIN2 OTULIN PALD1 PARP8 PARVB PCBP3 PDLIM5 PELI1 PFAS PFKFB3 PHF1 PHKA2 PIK3AP1 PIK3R1 PITPNM3 PLAC8 PMAIP1 POLR3H POMGNT1 PPARG PPIB PPM1L PPME1 PPP1R15A PPP6C PREX1 PRKACB PROSER3 PRR5 PRR5-ARHGAP8 PRRC2B PSMB2 PSMB7 PTPRB PTPRM PTPRO PTRH2 PUDP QRSL1 R3HDM2 RAB37 RAP1GAP2 RBM47 RFX4 RGS18 RHBDF2 RIN3 RIOX2 RIPK2 RNF19B RPL5 RUNX2 SAMD1 SAMHD1 SASH3 SCARB2 SDCBP SEMA3A SFXN3 SGCE SH2D4B SH3RF3 SH3TC1 SHLD1 SIGLEC10 SIGLEC9 SINHCAF SIRPB2 SLC1A3 SLC20A2 SLC25A19 SLC25A30 SLC25A37 SLC2A5 SLC30A4 SLC45A4 SLC60A1 SLC6A16 SMAGP SMIM29 SNCAIP SNCG SNUPN SOX9 SP100 SPECC1 SPINT1 SRGAP3 SSR1 ST6GAL1 STAU1 STXBP2 STXBP3 SULT1C2 TACC1 TBC1D16 TBC1D8 TBL1XR1 TBXAS1 TCF7L1 TCHP TESC TG TLE3 TMEM106A TMEM121B TMEM131 TMEM131L TMEM243 TNFSF10 TNFSF14 TRA2A TRAK1 TRIM5 TRPM2 TSPAN14 TSPAN16 TTC13 TWIST2 TXNIP UCK2 UGDH UNC93B1 UROS USP42 USP46 UTP4 UTY VAPB VGLL4 VPS13B VSIR WDFY2 WDFY3 WDR3 WDR43 WNT5A XXYLT1 YPEL1 YRDC ZC3H12D ZCWPW1 ZEB1 ZFR ZNF414 ZNF595 ZNF710 ZNHIT6 ZSWIM6

Column: 41467_2023_37437_MOESM16_ESM.xlsx-b_ADADvssAD_geneOverlaps-Astro
Caption: patterns of shared dysregulated genes across cell types (Supplementary Fig. 5 and Supplementary Datasets **13**)  Supplementary Dataset 13
Genes (1231): AAMDC AASDH ABCA1 ABCC11 ABCC3 ABCG1 ABHD10 ABHD14A ABHD17B ACAA2 ACADM ACADVL ACAP3 ACKR2 ACOT1 ACSS1 ACTR6 ACYP1 ADAM15 ADCY5 ADH5 ADI1 ADM5 ADPGK ADPRM ADSS1 AFAP1L2 AGAP5 AHCYL2 AIFM3 AJAP1 AKAP10 AKAP19 AKIP1 ALAD ALDH6A1 ALDH7A1 ALG5 ALG9 AMMECR1 ANAPC5 ANGEL2 ANKRD11 ANKRD53 ANKRD65 ANKRD9 ANO8 AP5B1 APBB3 APC2 APEH APH1A APOL3 ARCN1 ARHGAP15 ARHGDIG ARHGEF16 ARL4C ARL6 ARL8A ARMC1 ARMC10 ARMC12 ARMCX5 ART4 ASAH2B ASAP1 ASF1B ATP2B4 ATP6AP2 ATP6V1E1 AUH AUNIP AURKA AVPI1 AXIN2 B4GALT4 BARD1 BBC3 BBS2 BCLAF3 BDNF BHLHE40 BLMH BLTP3B BOD1L1 BPGM BPNT1 BRCA1 BRD1 BRD3 BRD8 BRWD1 BRWD3 BTD BTN3A2 C11orf58 C12orf60 C17orf100 C19orf73 C1orf146 C1orf54 C1orf87 C2CD5 C2orf68 C4orf33 C5 C6 C6orf136 C6orf47 C8orf76 CA5B CAAP1 CABLES2 CACNB1 CACNB4 CAD CALB2 CAPN7 CAPRIN2 CAPZA2 CARS1 CASD1 CASP6 CASTOR1 CCAR1 CCDC102B CCDC106 CCDC14 CCDC15 CCDC150 CCDC157 CCDC163 CCDC17 CCDC171 CCDC186 CCDC194 CCDC25 CCDC28B CCDC47 CCDC51 CCDC66 CCDC77 CCDC78 CCN2 CCNDBP1 CCNF CCNL1 CCNQ CCNY CCS CD4 CD47 CD9 CDADC1 CDC16 CDC23 CDC37L1 CDC40 CDC5L CDCA4 CDH19 CDH6 CDIPT CDK11A CDK20 CDK6 CDK9 CDON CELA2B CELF3 CEP192 CEP250 CEP295 CEP70 CERS2 CFAP68 CFAP96 CFAP97D2 CGRRF1 CHAC2 CHAMP1 CHD1L CHKA CHMP6 CHRAC1 CHRNB1 CHST9 CIAO1 CIAPIN1 CIRSR CLC CLCN6 CLEC11A CLIC5 CLPX CNGA4 CNOT8 COL11A1 COL16A1 COL8A1 COMMD4 COPS6 COPS7B COQ3 COQ7 COQ9 CORO1A COX20 COX7A1 COX7A2L CPNE7 CPNE9 CPT2 CPVL CREB1 CRELD2 CRIP3 CRY2 CSMD2 CSNK1D CSNK1G2 CSTF1 CTNND2 CTSL CUL4B CUL5 CWC25 CX3CL1 CXorf38 CYB561A3 CYP2J2 DAAM1 DBF4 DBF4B DBNL DBR1 DBT DCAF11 DCAF16 DCAF8 DCDC2B DCLRE1C DCPH1 DCUN1D2 DDB1 DDR2 DDRGK1 DDT DDX18 DDX20 DDX24 DDX42 DDX55 DDX59 DDX6 DEDD DENR DERL2 DGAT2L6 DGKA DHCR7 DHRS1 DHX16 DHX38 DIO2 DIPK2A DIS3 DLAT DLC1 DLL1 DMAC2 DMXL2 DNAAF1 DNAH10 DNAI1 DNAI3 DNAJB13 DNAJB9 DNAJC10 DNAJC4 DNMBP DOCK3 DOK5 DOLPP1 DPP10 DPY19L2 DRAM2 DRC11 DTNBP1 DUS1L DUS3L DUSP11 DUSP8 DYNC1LI1 DYRK1B DZANK1 E2F3 ECI2 ECPAS EFCAB13 EFEMP2 EFNA1 EGF EHHADH EI24 EIF2B4 EIF2S3B EIF3D EIF4EBP1 ELF2 ELFN2 ELOVL4 ELP1 ELP5 EMC2 EMX2 ENAH ENDOU ENDOV ENPP3 EPHA5 ERAL1 ERGIC2 ERICH6 ERLEC1 ERLIN2 ERMAP ERO1A ERO1B ERP29 ESCO1 ESR1 ESRRB ETFBKMT ETNPPL EXOC1 EXOC3 EXOC4 EXOSC1 EXOSC8 F10 F3 FAHD2A FAHD2B FAIM FAM131B FAM149A FAM161A FAM174B FAM181B FAM228A FAM241B FAM76B FASTKD1 FASTKD2 FASTKD3 FAXDC2 FBF1 FBXL22 FBXL5 FBXO11 FBXO21 FBXO24 FBXO33 FBXW10 FBXW12 FCHSD2 FDFT1 FGF17 FHIP1B FIBIN FIGN FJX1 FKBP5 FMO4 FMO5 FMR1 FNDC9 FOXG1 FOXJ1 FOXP4 FOXRED1 FRAT2 FREM3 FRS2 FRS3 FSAF1 FSD1 FTO FUCA2 FUNDC1 FUZ FXYD1 FYB2 FYRD1 FZD4 GAA GABRA2 GABRA5 GADD45G GAL3ST2 GALK1 GAS2 GATD3 GBA2 GCDH GDF9 GDPD5 GEMIN2 GGACT GGCX GIGYF2 GK3 GLOD4 GLUD1 GM2A GMCL1 GMPPB GNG12 GNL3 GOLGA8M GOPC GPAM GPATCH2L GPATCH3 GPIHBP1 GPR75-ASB3 GPX2 GRB10 GRIP1 GSDMD GTF2A1 GTF2B GTPBP1 GUCD1 H3-3B HACL1 HADHA HADHB HARS2 HAUS2 HAUS8 HDAC6 HDDC3 HDGFL2 HELZ HEPH HERPUD2 HES4 HES5 HESX1 HEXIM1 HILPDA HINFP HIRA HMGCLL1 HMGCR HMGN3 HMGXB3 HMMR HNRNPM HOOK3 HPR HPS4 HSBP1L1 HSD11B1 HSD17B11 HSD17B6 HSF2 HSF4 HTR2B HYKK HYPK ICAM3 ID1 IDH2 IDI1 IFFO1 IFT74 IFT88 IL12RB2 IL20RA IL33 IL5 IMP3 IMPA1 IMPACT ING4 ING5 INPP1 INTS15 INTS2 INTS8 IQANK1 IQCE IQCM IRAK4 ISOC1 JMJD4 JRKL JUNB KANSL2 KANSL3 KAT5 KATNA1 KBTBD2 KCNB1 KCNJ8 KCNK1 KCNT1 KCNT2 KCTD18 KCTD2 KCTD20 KHDC4 KIAA0232 KIF20B KIF27 KIF4A KITLG KLHL22 KLHL29 KLHL8 KMT5C KNOP1 KPTN KRABD5 KRAS KREMEN1 KRTCAP3 LACTB LAIR1 LAPTM5 LARGE1 LASP1 LAT LCN12 LIFR LIMS2 LIN7B LOC102724023 LRP12 LRP1B LRR1 LRRC40 LRRTM1 LSM6 LSS LTA4H LUC7L3 M6PR MADCAM1 MAGED2 MAGOHB MAMSTR MAN2A2 MAP3K15 MAP9 MAPK1 MARCHF8 MARVELD3 MATCAP1 MBD4 MC1R MCAT MCCC1 MCF2L MCFD2 MCMBP MCMDC2 MCRS1 MDH1B MDM4 MED10 MED19 MED21 MED23 MED6 MEGF6 MEP1B MESD METAP2 METTL17 METTL25B MGARP MICU3 MINDY2 MIPEP MIS12 MKRN1 MMD MMP25 MMS22L MMUT MNS1 MON2 MOSPD1 MOV10 MR1 MRE11 MRM2 MRPL16 MRPL39 MRPL46 MRPL49 MRPS18B MRPS7 MRS2 MSH6 MSL1 MSMO1 MST1 MTARC2 MTERF1 MTERF4 MTHFS MTIF3 MTREX MTRF1L MUS81 MUTYH MVD MYOT NAA11 NAA35 NANOG NAPEPLD NARF NASP NBPF14 NBPF19 NBPF26 NCAPG2 NCBP3 NCOA3 NDUFAF1 NDUFC2-KCTD14 NDUFS4 NDUFV1 NEDD1 NEIL1 NEMP1 NEUROD2 NFATC4 NFIB NFKBIL1 NFRKB NGLY1 NIF3L1 NKIRAS1 NKX2-2 NLRC3 NOL4L NOS1AP NOSIP NOX5 NPFFR1 NPIPB15 NPM1 NQO1 NR4A2 NRBP1 NRBP2 NRDC NRDE2 NREP NRG3 NSD3 NSDHL NTMT1 NUDT12 NUDT6 NUDT7 NUMA1 NUP188 NUP35 NUP37 NUP50 NXPH1 OARD1 OCEL1 OGDHL OLAH OPLAH OS9 OSBPL11 OSBPL2 OSGEPL1 OTUB1 OVCH1 P2RY12 PABPN1 PACS1 PACSIN3 PAFAH2 PAG1 PAICS PALLD PANK1 PAQR4 PAQR6 PARP3 PARP6 PAX8 PBX2 PBX4 PCBP4 PCDHB13 PCDHB14 PCMTD1 PCNX1 PCSK5 PCSK6 PDCD6IP PDCL PDE2A PDGFA PDGFC PDHA1 PDHB PDZD8 PDZK1 PER3 PGF PGM2 PGP PHF11 PHYHD1 PI15 PIGG PIGN PIP4K2C PIR PJA2 PKD1L3 PKIB PLA2G12A PLA2G15 PLBD1 PLCD4 PLEKHD1 PLEKHO1 PLPPR1 PLSCR4 PMFBP1 PMS2 PNCK PNKD PODN POLD4 POLH POLI POLR1E POLR2C POLR3E POLR3GL POMT1 PON1 PON2 PPCS PPFIA1 PPIF PPIG PPM1D PPM1F PPOX PPP1R1B PPP4R3B PPWD1 PRAG1 PRDM10 PRICKLE2 PRKD2 PROCA1 PRODH PROSER2 PRPF4 PRPF8 PRPSAP2 PSD PSEN2 PSMC4 PTCH1 PTN PTPN1 PWP1 PXMP4 QNG1 RAB11FIP5 RAB13 RAB32 RAB33B RAB8A RABGAP1 RABGGTA RABGGTB RAD23B RAD51C RAD52 RAI1 RANBP1 RANBP9 RANGRF RAP1GDS1 RASA1 RASSF7 RBL1 RBM20 RBM39 RCN2 RECQL REEP5 REL REN REV1 RFC1 RFC2 RFWD3 RFX2 RFXANK RGL2 RGR RGS20 RHBDD1 RHD RHOT1 RILP RING1 RIPK1 RLBP1 RLIG1 RNF138 RNF14 RNF146 RNF168 RNF20 RNF213 RNF215 RNF32 RNF43 RNH1 RNPC3 RNPS1 ROBO3 ROGDI ROM1 RP9 RPAP2 RPL36A-HNRNPH2 RPL7L1 RPP25L RPP38 RPS3A RPUSD2 RRP8 RRP9 RSPH14 RSPH9 RTCB RTN3 RWDD2A RXRB S100A10 S1PR3 SAP30BP SAP30L SAR1B SARNP SART3 SASS6 SAT2 SATL1 SC5D SCAF8 SCGB2B2 SCLT1 SCNM1 SCRT1 SCYL2 SDE2 SDF2 SDK2 SDR42E2 SDS SEC14L1 SEC14L4 SEC23A SEC23IP SEC61A2 SELENBP1 SELENOF SELENOS SENP5 SENP6 SEPSECS SETD4 SEZ6L SF1 SFRP2 SGPP1 SGTB SHARPIN SHISA9 SHISAL2A SIDT2 SIRAL1 SLC12A6 SLC12A7 SLC13A5 SLC14A1 SLC16A3 SLC20A1 SLC24A2 SLC25A13 SLC25A20 SLC25A26 SLC25A36 SLC25A46 SLC26A8 SLC28A2 SLC2A14 SLC2A4RG SLC35A2 SLC35A5 SLC35B1 SLC35B3 SLC36A4 SLC39A1 SLC39A10 SLC39A13 SLC48A1 SLC66A1 SLC7A6OS SLFN12 SLTM SMAD6 SMARCD2 SMC1B SMCHD1 SMIM10 SMIM8 SMN1 SMYD2 SMYD4 SNAPC5 SNF8 SNRK SNRNP200 SNRNP40 SNRPA1 SNW1 SOX10 SP4 SPACA5 SPAG1 SPAG8 SPAG9 SPAST SPATA18 SPATA24 SPATA4 SPATA6L SPCS2 SPEF2 SPG21 SPI1 SPON2 SPOP SPPL3 SPSB2 SPTLC1 SQLE SRP54 SRR SRRM1 SRSF11 SRSF5 SRSF8 ST3GAL1 STAG1 STAT2 STK16 STK40 STKLD1 SUDS3 SULT1C4 SUPV3L1 SYCE2 SYCP3 SYNC SYNGAP1 SYP TADA1 TAF11 TAF1C TAF1D TAF2 TAF3 TAF5 TAF5L TARS3 TBC1D31 TBC1D4 TBCC TBCCD1 TBK1 TBP TCEAL3 TCF7L2 TDG TELO2 TESK2 TET2 TEX10 TEX46 TFIP11 TFPT TGFBR2 THAP6 THBS3 THSD1 THSD4 THUMPD1 TIMM23 TIMM8B TINCR TINF2 TLCD4-RWDD3 TLN2 TM2D1 TM7SF2 TMBIM1 TMCO1 TMED10 TMEM100 TMEM150A TMEM168 TMEM176B TMEM179B TMEM191C TMEM192 TMEM198 TMEM204 TMEM209 TMEM216 TMEM237 TMEM240 TMEM254 TMEM255B TMEM59 TMEM67 TMIE TMPRSS5 TMTC1 TNFRSF11B TNKS2 TOE1 TOGARAM1 TONSL TOX3 TP53INP1 TPTEP2-CSNK1E TRAPPC11 TRAPPC13 TRAPPC6A TRIB2 TRIM3 TRIM35 TRIM45 TRIM65 TRIM73 TRMO TRMT10A TRMT2B TRPT1 TSC2 TSC22D4 TSHR TSHZ3 TSNAXIP1 TSPAN31 TSPAN6 TTC23 TTC32 TTC34 TTLL4 TTLL5 TULP3 TUT4 TYW5 UAP1L1 UBAC1 UBE2J1 UBE3A UBP1 UBR7 UBXN4 UFL1 UFSP2 UHRF1 UHRF2 ULK2 UNC5CL USE1 USP27X USP33 USP37 USP39 USP8 VAMP4 VANGL2 VEPH1 VILL VIM VIRMA VPS11 VPS13A VPS28 VPS35 VWF WAPL WASF2 WBP1L WBP4 WDR37 WFDC3 WHR1 WIF1 WIPI1 XG XIRP2 XPA XPO4 XRRA1 XTBD1 YEATS4 YIPF6 YME1L1 ZBED3 ZBED8L ZBTB25 ZBTB43 ZC3H14 ZCCHC9 ZDHHC4 ZFAND1 ZFAND3 ZFAND4 ZFPM1 ZFTA ZHX2 ZIC1 ZKSCAN3 ZKSCAN7 ZMAT1 ZMYM2 ZMYM5 ZMYND12 ZNF100 ZNF101 ZNF107 ZNF140 ZNF141 ZNF143 ZNF197 ZNF20 ZNF207 ZNF25 ZNF287 ZNF318 ZNF322 ZNF331 ZNF34 ZNF367 ZNF383 ZNF384 ZNF391 ZNF395 ZNF404 ZNF428 ZNF431 ZNF439 ZNF446 ZNF454 ZNF467 ZNF480 ZNF486 ZNF492 ZNF513 ZNF57 ZNF585B ZNF596 ZNF606 ZNF611 ZNF619 ZNF620 ZNF621 ZNF622 ZNF623 ZNF624 ZNF654 ZNF66 ZNF678 ZNF681 ZNF684 ZNF689 ZNF703 ZNF708 ZNF711 ZNF728 ZNF737 ZNF738 ZNF763 ZNF766 ZNF77 ZNF804A ZNF829 ZNF830 ZNF837 ZNF846 ZNF862 ZNRF1 ZRANB2 ZRSR2 ZSCAN12 ZSCAN18 ZSCAN9 ZSWIM7 ZUP1 ZW10
